Gene lists read by software from the paper's tables and supplementary files (Rummagene). Names were converted to human gene symbols, whatever the organism studied; row order is not kept.

Genes (5): CCL5, CXCL12, CXCR1, SPP1, VCAM1
Column: 6626094.f5.txt--Hub_gene
Caption: Table S5. Prediction potential miRNA targeting of hub genes  Click here for additional data file

Genes (68): AGBL1, ANPEP, AQP9, ASPN, BMP6, BPIFA1, BPIFB1, CCDC80, CCL21, CCL5, CD163, CD69, CHIT1, COL6A6, CPA3, CR1, CSF3R, CXCL12, CXCR1, DEPP1, DPT, EDN1, ELF5, ENPP2, ESM1, FABP4, GEM, GZMK, HAS2, HBB, HMOX1, IL1R2, KIT, LCN2, LTBP1, MFAP4, MGAM, MS4A15, MS4A2, MSMB, MXRA5, NQO1, OGN, PDE3A, PI15, POSTN, RGS1, RGS5, RIPOR2, RNASE2, ROBO2, S100A12, S100A8, S100A9, SAA1, SAA2, SERPINA3, SFRP2, SIGLEC10, SLC18A2, SLCO4A1, SPP1, SULT1B1, THY1, TIMP4, VCAM1, VNN2, WIF1
Column: 6626094.f2.txt--geneName
Caption: Table S2. The full length differential gene expression (DEGs) table with probe id, logFC, P value, adj.P val, t value, and gene name  Click here for additional data file

Paper: PMC8010527
